Paper: PMC11906333
Gene lists read by software from the paper's tables and supplementary files (Rummagene). Names were converted to human gene symbols, whatever the organism studied; row order is not kept.

Column: Table1.xlsx-interGenes-CDKN1A
Genes (55): DDR2 DNASE1L3 PCSK9 PNMT ACADS KRT8 IGFALS CIAO2B GAMT MACF1 MT1H CYP2E1 SERTAD1 CSF3 ATP1B2 ANO1 SEC14L3 OGA CTSS SYNPO S100A8 SRP72 S100A9 ADH1A LMOD1 PLA2G2A RAP1GAP MAB21L4 IGSF6 TCAP ADH1C SEC14L1 LRRC59 IL1B HPR DYNC1H1 NNMT PCDH18 SERPIND1 VPS18 BCHE SDC1 APP SEMA3B NHERF2 MYH2 PPP1R3C LIMS2 MMP10 LAD1 RRP12 ABCG2 CYB5R2 ARHGEF10L GADD45B

Column: Table4.xlsx-Down_regulated_DEGs-id
Genes (520): PTPRD FGF1 ERG CALCRL MKRN1 SH3GL3 ELL2 TCAP LRRC31 NOTCH4 TRIM34 MATN2 GPIHBP1 SUPT20H TINCR ADIRF FIBIN ADH1C AGER RECK AR VEGFA LRRC37A2 GAB1 MFAP4 SERPINI1 CNNM3 HCRT HSPB9 ACTBL2 TRPC3 ST6GALNAC5 LRRC36 UBQLN4 KANK4 VPS50 CIAO2B ZNF682 PRSS8 NPHS2 AMOTL1 SMCO3 MYO15B MYB ATXN3L KRT4 HTR1F LRRC45 TTC5 PNMT KLF16 TMEM74B STX11 ZBBX TSLIG1 GPC3 TBC1D9 ZC3HAV1L RAPGEF4 HSPG2 SSBP2 TMEM178A MMP14 ACTG2 ANKRD35 ZNF235 LRRC46 MZF1 SCD5 DGCR8 SGCD SMARCD3 CEP83 DES TNNT1 PKLR CIMIP6 N4BP1 CBX6 HID1 WDR19 KCNMA1 GNA11 NBPF14 PIK3IP1 CASS4 OGN PTCD3 HOXC9 RPRD2 TDRD10 TBC1D31 KLC4 CREB3L4 ANKRD6 GBP6 ST6GALNAC3 MYOZ3 ACTB GABRE ANO1 SYF2 GHRL CYP26B1 GGTLC1 COL4A2 CYP4F8 NTF3 GOLGA8A C19orf33 H2AC4 CACNA2D3 ZFP41 HEYL MAPK9 IGLON5 ACIN1 IGFALS FRAS1 FOXP4 SLU7 IQCH TRIM25 EPN2 LTK CNN1 CEACAM7 ZNF154 TRPC1 JCAD NBPF3 FAM219A TNFRSF25 MAP3K3 SHARPIN SPRY3 MYRF DUSP15 LIMS2 ZNF462 ZNF486 AMT TIMP3 SLC35A5 L1TD1 ST18 AQP4 LTBP4 SETBP1 ANXA5 FBXL2 DDI2 CORO6 GDF10 NHERF2 CYP2R1 SPMIP4 CFAP206 LHX1 TINAGL1 CACNA1H KLRC4 ZNF765 SYNGR3 ERBB2 CDH10 CEP57 PLEKHA6 SOSTDC1 NEK11 SPMIP8 SLC18B1 FOXC2 BRD1 TPM1 SEMA3B HOXA6 KIR2DL2 H2AJ NUDT13 ZNF550 GJC2 ACKR5 DNM1 RSPH10B HIBCH PRRT2 ITGA7 PORCN SBF2 SPINK7 AP3M1 TRIM41 KYAT3 FAM169A NXF3 MCOLN3 BCHE GIN1 C1QTNF7 GPC6 SLAMF9 KLK7 NEK7 UPK3A FHL1 ZNF555 PCSK4 APP CLEC3B RGS22 TTLL7 KANK1 C19orf44 CYP21A2 MFN1 KRTAP5-8 CEP78 ABHD17A RPA4 SPEG CYP2B6 CRIM1 ZACN ZFP62 PTGDR SEC14L3 CYP2E1 AMIGO1 CNTN4 FN1 PABPC4L ACAN COMTD1 DNAJC27 MS4A2 MIER2 ABCA6 ANKRA2 COIL SLC25A27 NUP107 CCDC8 AKAP9 RAB1B SEMA6C CBX5 HSPB3 DPT SDC1 CNN2 HOXA9 PIP4K2B FBLN1 MERTK GSN JPH2 ANGPTL7 DENND4B SLITRK6 SV2C PIH1D2 HSD11B2 R3HCC1L DACT3 CENPT HSPA2 H4C4 PRDM6 PDCD1LG2 TCF23 MBD3 LMOD1 LCE1A FGF3 LAMA4 EFR3B RS1 JRK ZBTB37 C1QTNF5 ATP1A2 NRN1 PLEKHH3 TCEAL4 CCN2 CEACAM20 DRC10 SHANK3 GZMH RAP1GAP SMARCAD1 ITLN2 CYP3A7 SLIT2 MNT TBX21 SGCE RFX2 IL33 EPB41L4A GAMT FOLH1 SSPN KCNA4 CEP162 NEUROG3 FAT2 CEP126 NDFIP1 LUZP2 CUL9 PCNP PLA2G1B PUM2 FAM120C PPP1R14A H4C5 TSPOAP1 OLFML3 AGBL1 ZRANB3 RGL2 PSPC1 NET1 MYH2 H4C2 MYOZ1 OPHN1 NEDD8 PCDH18 LPIN3 HOXB3 TSC22D3 PCDHB12 RAB23 TRPV1 MEF2D SRI SOS1 CFAP100 CMKLR1 TOR1AIP1 BRICD5 GBA3 PRPH RNPC3 ZNF572 KCNE1 ITGA10 SLC5A2 CFAP157 PGK1 FECH FOXP2 XPA TRAIP CHST6 C1orf115 ZBED2 PNPLA7 PFKFB3 RHCG POLR2J2 C10orf95 DNAI1 NTRK3 CHODL LY6G5B MYH11 ALG6 TPM2 SGK2 SYNPO2L SVIL AMOTL2 NPFF CRACR2A NTNG1 ANKMY2 MYCBPAP NEIL1 LTC4S KLK10 ZRANB2 NPR2 GNG13 VPS18 NDRG2 SNX22 FAM216B INMT ADH1A SPMAP2 MBNL2 LRIG1 CCDC66 RBMS1 SMAD7 CABP7 CSRP1 INKA1 ZC3H10 HOXA2 CAVIN3 CYB5R2 ZNF713 MAOB EFCC1 GPR20 PI16 GRAMD2A DPP6 PER3 ARID4A ATOSB KLK9 TMEM100 WASHC4 SLC35B4 KLF14 CHTF18 GPM6A NOG NEO1 LMCD1 SBSPON IP6K2 ZNF577 DDR2 GABBR1 CNTN6 FRRS1L LRRC2 PPP3R1 DNASE1L3 KHDRBS2 ZNF174 KPNA6 CPA3 NR2F2 TBX15 CAP2 HOMER2 ATP1B2 ZMYND11 DLG1 NDP CNOT1 MDGA1 LDB2 ACBD7 SLIT3 RTKN2 GTPBP3 CCDC17 KRTAP4-1 MAGIX ARHGEF10L CLASP2 PLN ABCG2 ENPP2 HECW2 HCFC1R1 ALX4 SPSB2 AMZ1 EXOC1 GATA2 LTBP2 THSD4 WNT6 NKX2-8 FAM111A CAVIN1 HUWE1 PNMA8A EGFL7 TMSB15A CBY1 ASPG ANKS3 CYP3A4 PLCH2 MAPK4 RAB39B EEF2K RIBC1 CLDN11 MACROD2 DGKH NTN1 LRRC49 DYNC1H1 FAM110B SCN2B EPHB3 ZC3H14 OGT PPP1R3C SMARCA2 MACF1 ANKAR TNNT2 F8A1 C20orf96 TRIM45 MAFA FOLR1 COLGALT2 GRM8 OGA DMPK TMEM106C H4C13 ART4 DIPK2B FAM162B SLC1A1

Column: Table4.xlsx-Up_regulated_DEGs-id
Genes (347): CHMP4B CCL3 HAS2 UPF1 IL11 NAP1L4 SEC22C ZNF117 SECTM1 MRTO4 BDKRB1 ZC3H12A MAN2A1 CSF2 SLC16A6 MT1H OLIG3 CMIP CCL20 PFDN6 HMOX1 MAGED4B FOXK1 CACUL1 IMPACT MAB21L4 DNAJC5 BCL7B ASPHD1 ERF SMPDL3B NNMT SOD2 HAVCR2 MTHFD2 GADD45B CTSS SFN POLR2C DUSP5 IL1R2 PCSK1N RNF125 CDH3 CHI3L2 CSF3 EWSR1 MT1M ARL4C PPP4R2 NFKBIE EDN2 TP53I11 LSM3 PF4 FKBP10 SOCS3 PTBP1 IGSF6 TRPC7 TNFRSF1B DKK1 FYB1 SELE ITPKC PITPNB SWAP70 NR4A1 PIM1 NGLY1 PLA2G2A CHI3L1 STK10 AKIRIN1 RAB20 PPIB SYNPO HIF1A COX5A PALMD MMP9 SLC6A19 DMBT1 FGFR1 FBXO10 ZNF728 CCL11 KRT6A ELMO2 ROCK2 ZNF652 NCBP2 TMEM266 SLC16A10 PSMD3 ZCRB1 PHLDA1 ABCF2 MKKS CLPTM1 ACSL5 MAPKAPK3 CTSA GDE1 RAD23B ZBED1 MEDAG GFPT2 CRKL CCL13 ANO8 ADAMTS4 TMT1A IQGAP2 FCN1 PPIAL4A PTPN1 PCP4 ZNF426 FOXE1 CAPN1 PHLDA2 HBM CORO1A CACNA1E MYC JUNB CDKN1A POLR1F PLA2G7 XPO6 PCGF3 ANKRD22 NFKBIZ RNF145 PVR F5 MSC CCL19 SERPINE1 ENG APOBEC3F ERRFI1 NKAPD1 ZNF264 CPT2 G6PD TNFRSF6B HBD CYB561 PLAGL2 BMAL2 RBM27 SYNGR4 HIRA TMEM176B RRAD ZNF675 TCAF1 PIK3CD PFAS LTF EPS8 RNF166 LGR4 EIF1B SUPV3L1 PLEKHG4 RRP12 LMNB2 QTRT1 HSPD1 IL6 MACC1 PTX3 TNIP3 TNFRSF1A MRPL12 APOBEC3A APOBEC3C S100A9 TAX1BP3 NDRG3 LILRB1 TMEM158 PCSK9 CHRM4 CD70 HNRNPAB SRGN SLC4A7 ATM FBXO31 IL2RA MMP10 TMEM120B TNFSF14 H2AX DNAJC7 RND1 IL1B RPS3 ADAMTS9 CCL7 TBC1D23 NPM3 GPR183 TRIB1 OAS1 SERPIND1 SLC5A8 MYBPH S100B ANXA6 GBA2 CXCL5 DMAC2L CXCL13 NAIP FDCSP POLR1E SLCO4A1 CMTM2 ACKR1 TMEM201 BCLAF3 TMED9 TUBB3 SRP72 PSPH CUL2 KRT8 TNIP2 GDF15 C18orf32 NPHP4 FUS PRRC1 MEF2B MBD4 STC2 RSRC2 BCL2A1 PDAP1 CXCL8 SNAI1 SEC14L1 PHF5A LRRC59 NR4A2 RFLNA SERTAD1 SAA1 RNF214 TWF1 GSDMD LAD1 CH25H OSM H6PD CCDC137 AS3MT ZNF678 PTGS2 YAP1 MAN1B1 LMNB1 FLYWCH2 TMEM163 HM13 PUS1 CLDN1 BMP7 SPP1 TAF5L PADI3 LIMK1 MAGOH CHIT1 CCN4 IL4R AFF4 MED18 SLC39A7 PRRG4 CDC42EP2 CD48 MAN2B1 HK3 CCDC47 ATF3 ACADS TDO2 ALPL HPR ITGB2 UBE2J2 SLC7A5 STK32C CD40 APEH IFI16 SLC2A14 SELENOS GUCD1 RSL1D1 THBS1 MTHFR RGS1 RDH10 CYP1B1 FBXW2 DLST MMP1 RAB13 LAMP1 TNFAIP6 CHST2 ZC3H7B FGFBP1 URB2 CD300C USP36 SP5 CAND1 SLC7A11 PTGIS SLC7A8 KRTAP4-7 AREG S100A8 DOHH RIC8A IER3 SLC25A22 COXFA4L3 UBXN7 SRF MMP19 ALAS2 BCAT1 E2F4 SLC6A14 JMJD6 HAS1 RFWD3 PSORS1C2
